Paper: PMC10725500
Source: Rummagene, which extracts columns of genes from supplementary tables. Genes are given as human symbols even where the study used another organism, and not in the table's order.

Column: 41398_2023_2641_MOESM2_ESM.xlsx-Sheet1-Unnamed_5
Caption: analysis [2, 26, 58] and results are shown in Table 2 and Supplementary Table **1**  Table S1
Genes (88): MED24 DUS2 RBPJL MPHOSPH9 HERC1 DOP1A BCL2L12 SLC44A4 ACTR5 DNAH1 NGEF TNXB H2AC1 ADD3 SLC25A17 CDAN1 KLC2 SAPCD1 FGFR1 NPAS4 TAP2 SLC7A6 ITPR3 EPHX2 CACNA1G SPATA31D1 GAL3ST3 ZNF592 STAB1 TRANK1 SNX19 NEK4 KCNJ13 COQ10B ALAS1 NCAN PRR12 SYNE1 TM6SF2 ATF4 SLC17A1 SPTBN2 RFTN2 HSD17B8 SLC12A4 OR12D2 GPR135 OSBPL3 ANKRD23 ALPK3 GIGYF2 MARS2 EHMT2 ADRM1 SLC17A2 STAT6 SLC4A1 CNNM3 FANCL HARBI1 DXO GFOD2 SREBF1 PARP10 FES DPP3 PLEC FURIN BTN1A1 PCNX3 YPEL3 SLC45A1 TCF20 PAK6 CNOT1 ARL6IP4 SCN2A STARD9 GNL1 BAG6 ZNF184 ITIH1 CMTR2 ALMS1 C6orf136 NDRG4 GATAD2A SEMA3G

Column: 41398_2023_Article_2641.nxml--Gene
Caption: examined reported data from transcription-wide association studies (TWAS) and summary-based Mendelian randomization (SMR) analysis [**2**]  Enriched rare variants in AMBiGen genetic isolategnomADFANCLCNNM3ANKRD23bCOQ10BTRANK1SEMA3GSTAB1NEK4bHIST1H4F (H4C6)cEPHX2FGFR1PARP10ADD3PCNX3GAL3ST3SNX19STAT6ARL6IP4MPHOSPH9CDAN1ZNF592ALPK3FURINFESYPEL3CNOT1GFOD2SLC12A4DUS2MED24GATAD2AACTR5
Genes (29): GFOD2 MED24 ARL6IP4 YPEL3 CNNM3 FGFR1 SEMA3G SNX19 FURIN CDAN1 ZNF592 GATAD2A DUS2 COQ10B ADD3 STAB1 EPHX2 ALPK3 MPHOSPH9 CNOT1 FES PARP10 ACTR5 TRANK1 PCNX3 FANCL GAL3ST3 STAT6 SLC12A4
